Paper: PMC12591180
Gene lists read by software from the paper's tables and supplementary files (Rummagene). Names were converted to human gene symbols, whatever the organism studied; row order is not kept.

Column: ADVS-12-e03851-s001.docx-1-Protein
Genes (10): ABCD3 ATAD3A FUS G3BP1 G3BP2 HSD17B4 IGF2BP3 SLC25A13 SYNCRIP TRIP4
